Source: Rummagene, which extracts columns of genes from supplementary tables. Genes are given as human symbols even where the study used another organism, and not in the table's order.

Genes (154): SF1, SRSF5, HMGB1, DDX18, THRAP3, RBM3, ACTR3C, U2AF1, FXR1, SNRNP70, RTCB, DDX46, RPF2, BCL11A, SEPTIN11, RGS10, FEN1, CLK3, FTSJ3, NIP7, RBM26, ZC3H11A, ROCK2, LRRC8C, PIN1, SBDS, NES, YTHDC1, BRIX1, CHD8, LCP1, NUP93, SSRP1, RACGAP1, PABPN1, AKAP17A, MYH10, SYNE2, BPIFA3, RSL1D1, MAGOH, SAP18, SNRPE, PRP4K, SRP9, CPSF6, SRRM1, API5, ERH, CHTOP, NCBP2, RPL17, SPATA2, MAP3K11, A2M, COTL1, RTRAF, IPO5, MUC2, IGLL5, RBM25, LDAF1, SNRNP200, OLA1, THOC2, ACIN1, AGTRAP, LRRC8A, PSMA7, LUC7L, SRSF10, DNAJA1, CAPSL, TPM4, BSCL2, APOC3, TAGLN, GTPBP4, RPL23, SRSF11, RBM33, CORO1C, DDX47, SLTM, SUB1, LUC7L3, SPTBN1, ERCC4, CDK1, CPNE8, RBBP4, H2AC8, STOML2, BANP, EZR, GUCY1B1, NGEF, C19orf47, STOM, NCBP3, SNRPF, CCT4, ZC3H14, MKI67, DDX3X, DDX50, KRT5, SUPT16H, CAV1, SNRPD3, POLDIP3, H1-4, EIF4B, MALSU1, CNN2, HSPD1, PNN, HIF1A, RBM27, TRA2B, ALDH7A1, DKC1, ACAA2, H2AC20, NAP1L1, SMCHD1, CENPF, EIF3A, IL3RA, KRT84, KCTD18, TP53, RPL35A, H2AC4, SAFB2, SRP14, WDHD1, FYTTD1, COPG1, PES1, NCBP1, BCLAF1, ARF4, ABCB1, PRMT1, ILF2, TCP1, NOLC1, C9orf43, SMAP1, RPL35, PSMD2, ALKBH5, H2AC1
Column: 44318_2025_447_MOESM9_ESM.xlsx-RIME_mascot_scores-PR345_MDA-MB_231_repeat_1

Genes (266): LRRC8A, CTNNBL1, DNTTIP1, RAD21, GEMIN8, RBM27, HMGB3, ZNF469, KRT13, AP1S2, COL5A3, ITGA2, USP15, AHCYL1, NEK9, NIPBL, DNAJC17, NOC4L, CAV1, MAU2, GTF2IRD1, BPTF, FUT8, SLC33A1, YARS1, LAS1L, AP1M1, PARN, BOLA2, PKN1, RNF111, FABP5, MORF4L1, COL5A1, FLOT2, ABHD14B, FKBP15, CIMAP2, ACAT1, GTF2H3, DPY30, PLOD3, EEF1AKMT4, E2F7, DFFA, FAM120C, RAB5B, GLRX3, BAIAP2, DNMBP, PRDX3, GPX1, DRG1, RNF2, EEF1AKMT4-ECE2, UACA, TMEM109, MYBPH, CWC25, CHCHD3, EPPK1, MYO1G, ARHGEF6, UBA2, TECR, MARK3, DMXL1, RAB3GAP1, SCFD1, ELMO2, AGTRAP, PPIL3, EXOSC6, AKR7L, WDR6, PTPN12, ETS1, CNOT6, SBF1, SPECC1L, KHDC4, POM121C, LLPH, SORBS3, PIK3R4, CHMP5, FLG2, PPP2R3A, UHRF1, LZTS3, AGFG1, BCAS2, RNF113A, IGBP1, SRP72, NSD2, CHST6, BOLA2B, TNIK, NACA, UBP1, PSMD13, SLC1A5, MIX23, GTF2F1, ANO6, RBMS1, WASHC2A, NCBP3, USP3, WBP2, SPIN3, RFC3, ADGRV1, EP300, GAK, DHX16, EIF4E, ATP6V1B2, KIF3A, CSNK1A1, PPP4R3A, MINK1, SYNJ2, GPATCH8, PPIG, TMEM209, WBP4, GTF2I, AMPD3, SLC25A24, GLUD1, ATP6V1E1, PINX1, RBMXL1, ZNF444, SBNO1, NASP, NAP1L4, CPNE2, TLK1, SPTA1, PHLDB2, TMOD2, ECE2, PHC2, ZNF148, TFRC, RAMAC, MSH6, SRP54, CDH5, STK11IP, ZFAND1, MESD, CHD8, MAP4K5, HSPD1, GTF2B, ALDH7A1, ELP5, VBP1, DMAP1, ZPR1, MARCHF7, COL7A1, ABCA13, AKR1B1, YAP1, DHX30, IRF2BPL, SNRPN, TRIM5, AHCTF1, RAB1B, CDK17, NCAPH, BRD4, LRRC8E, DLGAP5, TUBB4A, RAB3GAP2, CFDP1, INTS6, SCML2, ANKS1A, DNAJC11, SRSF4, SCAF11, CCDC57, TRMT61A, SLAIN2, UPF3B, SMG9, ADSL, ZCRB1, NAV1, PTCD3, CAMK2A, POLDIP3, OGDH, WNK1, FAM32A, CENPF, NDUFS1, SEPTIN8, AP1B1, MRPL46, FAM162A, FASTKD3, RIMS1, DERPC, EXOC5, SF3B5, TTC3, KIF3B, XPO5, PAX7, AUTS2, CARD6, FOSL1, IQGAP3, CALU, DIAPH1, ABI1, MTOR, PKHD1L1, HSPB1, FHL3, MXRA5, MLF1, AK1, GLE1, UBXN1, TP53BP2, VEZF1, UBR5, SLC27A4, PCDHGA7, ZC2HC1A, PLIN4, DDX56, CDKN2AIP, RPRD1B, TBCA, LRRFIP1, TARS1, FAM50A, STK25, CDK2, MACF1, LRRC8C, PWP2, TRAM2, KIRREL1, EHMT1, ARFGAP3, TJAP1, GTF2E1, ZRANB2, PKP3, MPHOSPH8, ITGB1, MAP7D1, MED15, ABCC5
Column: 44318_2025_447_MOESM9_ESM.xlsx-RIME_mascot_scores-PR589_MDA_MB_231_repeat_2

Genes (306): STOML2, AP3D1, LEO1, DIP2B, PARVA, BANP, RFC3, IRS1, TOR1AIP1, LRRFIP1, CHTOP, CTBP1, GTF2B, MED31, MRPL37, SPC24, CRK, SRPRA, ACAT1, SH3KBP1, H2AC20, ARPC5, ATXN10, PLCD1, CIAO2B, CAPN1, PDS5B, PSME3IP1, NEB, RUNX1, EPN1, NAP1L4, CCNB1, MRPL43, PCLAF, THOC7, NUP85, SMARCA5, POLR2C, AGFG1, BCCIP, MAP3K7, PRKCA, DIAPH1, GSPT1, RSRC1, NUP188, ANAPC7, CARS1, GOLGA5, MRPL3, PIKFYVE, ANKFY1, SNX18, TNS1, PPP1R18, BAIAP2, CIDEB, P4HB, UTRN, PHB1, PDAP1, FTSJ1, HDAC2, POLDIP3, FAM162A, ARFGAP3, PLA2R1, LSM12, SWAP70, YES1, HSPBP1, DERL2, SVIL, NUP107, CEBPB, FN3KRP, BMI1, TUBA1A, CMTR1, CCDC124, SPR, SELENOK, PYGO2, THOC5, RAB5A, XPOT, TRIR, ALDH7A1, CHMP5, RPL36A, METAP2, PSMA6, RIOX2, ATP6V1G1, H3C7, NFKB2, ASPH, VPS37B, PSMD1, SLC25A6, TMOD3, EMC8, CNDP2, NUP62, SH3TC1, DGCR6, RAD50, AKR7L, RPL26, HMGB3, PSMD3, NCBP3, H3C3, WARS1, CRIP2, ORC5, ECH1, TMPRSS11A, VAPA, THOC1, H3C8, SAP30BP, SAR1A, CDC42EP1, ACAT2, CALU, CPSF3, RAB11FIP5, STMN1, DYNLT1, AFF4, SLC25A3, ACOT9, USP15, CDA, MAP1B, FLII, HEXIM1, MSH2, PPP6C, CEP55, SUGP1, TRIP10, SMARCA4, AKR1B1, ATP5MF, DRG1, NEDD4, WDR70, COPE, RCSD1, NIT1, RERE, VCPIP1, H3C2, SUMO3, PRMT3, STK26, UBE2C, COLGALT1, CORO7, CALB2, UBE2E2, PLCG1, WBP2, PDHA1, HRG, MOCS2, SARNP, SLC4A1AP, PLOD1, TUBB8, PTPN11, OGDH, THTPA, H3C11, H3C4, HCFC1, EEF1E1, ATP6V1A, MRGBP, SMARCE1, ATG4A, PSMA1, CAV1, TRIM33, EIF3M, TBC1D5, HYCC1, RIMOC1, OTUD7B, MBD3, EIF3J, RAB1B, P4HA1, CENPF, AP2S1, CORO2A, ATP6V1B2, AMPD3, PSMD11, CLASP2, CCDC47, MED12L, NKAP, PPP1R13L, H3C12, CNOT3, H3C10, RRM1, DYRK1A, SC5D, THOC6, PNN, PRPS2, KRT19, ESYT1, PDLIM5, C5, AP1S1, USP5, PSMD4, SH3GL1, CUL4A, ARHGDIB, UBXN1, H3C1, YAP1, PELP1, ATAD3A, NHERF2, DENR, TWF2, GJA10, BCL11A, UBP1, SBDS, TFCP2, TMED10, MRPS12, CFAP20, CSNK1D, MAGT1, TMEM33, RIC8A, ELP5, EIF5, PSIP1, PFDN2, EPYC, RFC4, PTPN23, HBS1L, CHD8, PDZD2, LMO7, LMAN1, MCMBP, RPL22L1, WASF2, CDKN2AIP, ZC3H11A, VTN, PCID2, SIPA1L3, MRPL54, RBBP6, BCAS2, CUL2, DOHH, NIBAN2, NUP35, SOAT1, TUBB4A, ANO6, TLE2, SMARCB1, TMSB10, TECR, ELP4, KRT3, WNK2, TYMS, SEC24D, RHOG, NELFA, AAR2, MLST8, CAND1, CAVIN1, EPB41L2, MALSU1, GMFG, H3C6, RIC1, HK2, RASAL2, PSME2, EXOSC1, NUP214, EIF2AK2, RPS6KA4, CDK12, ATN1, IARS2
Column: 44318_2025_447_MOESM9_ESM.xlsx-RIME_mascot_scores-PR610_MDA_MB_231_repeat_3

Genes (289): SVIL, ARF5, NBEAL2, EXOC7, PACSIN2, TCOF1, EHD4, SNAP23, PRKAG1, LYN, EXOC4, ROCK1, SRF, PPP2R5E, ARHGEF18, MYL6B, MUC5AC, BCL10, EGFR, PALS1, BASP1, UBE2N, EEA1, PRKCA, UACA, TRIM47, CDC27, MBNL3, LRRC8C, PRH1, ENAM, GTF2H1, CALB2, TRIOBP, CDH4, POLR2L, C1QBP, NFIC, COMMD9, AFAP1L2, JAKMIP2, FAM162A, ANO6, AMPD3, GFPT2, MID2, CAVIN1, DHX29, PPFIBP1, PKP3, RALA, ARHGDIB, CASP4, TOLLIP, ASCC2, BRCA1, TFG, AKR1C3, DSG2, UPP1, PPFIA1, RPS27L, LCN6, HYPK, GRSF1, TP53BP2, FBLIM1, FMNL1, INPPL1, CLINT1, UBA6, ADD3, KPNA4, NES, JAK1, RAD50, PLEKHG3, RAB21, KIAA1671, OR51B6, TFR2, CDC42BPB, VPS39, TLE2, ERC1, COMMD4, MTPN, BICD2, LRRC47, ESRRB, ALG9, RAB8A, PNMA1, ARID3B, YARS1, CYB5R3, SMAP1, SIPA1, THOC1, GNA14, SURF4, DYNLRB2, FCHSD1, PKP4, DNPEP, PCSK1, PFDN6, ANKFY1, SFN, SNU13, STXBP3, UTRN, CENPF, HSPA4, PHLDB2, NUF2, CCDC22, TRAF2, SMC2, ANAPC7, IPO7, MLKL, HARS1, DCTN1, RGPD8, CSNK1E, MAPK1, GAN, TMA7, SCYL3, CHORDC1, TRPC7, H3-5, GCFC2, CORO2B, RPL36A, ASTE1, ITGA6, FRS2, TBCA, TXNDC9, TRIM5, TOR4A, CHST10, OSGEP, DNAAF5, RRAS2, ENO2, KIAA1217, CAPZA2, AHNAK2, SNX33, BCL11A, OPHN1, YAP1, ALDH7A1, H1-4, ABI1, MALSU1, TRIM32, PLIN3, SPECC1, DOCK10, PDCD10, SPC24, SMG1, NDRG3, WASF2, MON2, KNL1, MYOF, DUSP3, FRMD6, SRP9, ADD1, AKAP12, NCAPD2, MYO1E, HLA-B, ELMO2, ANXA4, GSPT2, SH2D2A, SMAD3, SNTB2, EHD2, GATAD2B, ESAM, PRH2, PICALM, LYAR, PRCC, NCAPH, PCSK2, CLTB, RPF2, UAP1L1, STX5, DCTN3, MYH7, TAF4, DAPK3, PROSER2, OGA, TUBGCP3, RSL1D1, SARS2, DLG1, CDC42BPA, TIMM50, SKA3, SLC1A5, DEF6, SNX3, NBEAL1, MMGT1, PSMC4, VPS25, USP15, RASA3, CHD8, MYO1D, ATL3, DCTN4, SPART, UBE2V2, CBL, PRKCI, DNAH10, TMOD2, TASOR2, RAD23B, MYO6, ZFHX4, JPT1, KCTD5, OR52N2, YWHAH, SCRIB, TTLL12, LIMCH1, DNA2, TACC3, RAB13, PCM1, SMARCD3, NBN, PKN1, ATP1A1, EFL1, GSK3A, POLD3, DST, AMOTL1, GNAL, RAP1B, ACTR1B, APBB1IP, CFL2, LRRC8B, STK10, PDLIM2, TBX2, RNASEH2C, PRKAA1, KRT75, RAB35, SC5D, DHX35, CT55, KRT73, TMCC1, TAGLN3, CTTNBP2NL, USP48, GSTO1, NHERF1, SCOC, CAV1, BSG, MVB12A, DTD1, MTCL2, MEAK7, LRRFIP2, MAOA, CHTOP, PRKCD, CARHSP1
Column: 44318_2025_447_MOESM9_ESM.xlsx-RIME_mascot_scores-PR640_MDA_MB_231_repeat_4

Genes (250): LONP1, LENG1, DRP2, NPAT, NDUFS2, PTPN12, ANKAR, PPP6C, CHLSN, ECH1, SYNE2, CSK, SMCR8, USP24, NDUFAF2, JUNB, SLC25A6, MTUS2, ACTL6A, PMPCB, STAM, SCRN1, CNOT3, CDCA2, CENPB, SST, CELA3A, TJP2, KRR1, BCCIP, VRK1, AASS, KIF2A, PPWD1, LMF2, DNAAF10, PSMA7, ANO6, S100A10, GNA14, PPP3CA, AHCTF1, CEP85, EPG5, MALSU1, FAM162A, SRP54, ALDH16A1, IFRD1, BRD2, DPM1, CWC22, ARHGAP12, EXOSC1, CAVIN1, CYP2R1, UFM1, NUP85, SURF6, CRYBG1, CHCHD3, AP2S1, KIRREL1, SCAF11, TNIP1, JPH1, GEMIN7, DNM2, ERCC3, CHD8, TXNDC17, C4A, MTPAP, PAK1IP1, CIAO2B, SLC25A5, SUCLG1, TUBG1, MPHOSPH10, DDX27, CANX, RCL1, MCRIP2, WWC1, GNL2, DEK, EMG1, RDX, NIBAN2, TASOR2, CPSF2, PKN2, NDUFA9, TBCE, PTPN11, RAB32, FHL2, NUSAP1, MRPL45, PRMT3, GLUD1, SYNE1, PPID, MRPL23, YWHAG, GEMIN4, NEDD8, CLTA, CTCF, DCUN1D5, BAZ1A, GNL1, MDH1, RAB3GAP1, SOAT1, THEMIS, HSPH1, DNAJC2, MRPL2, GTF2F1, DHX30, RASAL3, PLCG1, ZHX1, CYB5R3, PPP1R13B, STAT3, POLR1B, MARF1, CACHD1, NCAPD2, PSMA3, CSTF3, RAPH1, PPP1R13L, STMN1, FMNL1, CENPV, ALDH7A1, NOP10, EMC1, MYO1E, CUL3, DNAJC8, CAMSAP1, REPIN1, CAPNS1, NTPCR, ZSCAN32, KLHL25, NNMT, EXOSC2, CLASP2, ARAP1, GPX4, ZNF622, PRKACA, ORC5, SF3A2, FABP5, EIF3J, MTMR6, PEBP1, CCDC88B, GLRX3, INF2, KIAA1549L, NCOR2, CHAMP1, EIF5, TINAGL1, HSD17B10, RAB35, MEPCE, MIER2, TAS1R2, KIAA1671, YTHDF1, FRY, MGST1, FKBP3, INSRR, MED8, DYNLT1, SMPD4, SF3B6, IFT38, PPP4R3C, RHOC, CD86, PACS2, C8orf33, KRT5, ZCCHC17, ERH, ERVFRD-1, SMG8, USP5, CKAP5, CAV1, RFC5, NOAZFP, FREM2, EXOSC3, PMPCA, CLIP1, CARS1, MRPL22, DNAJA3, MAP4K4, PKP4, TOMM40, NKAPL, CLNS1A, LARP4B, REXO4, IPO5, SMCHD1, KPNA3, GTPBP1, STK11IP, TRIP11, SP100, LCTL, MRPL43, PES1, MRPL46, ME2, SMARCC1, MNAT1, KHDRBS3, ATP5F1C, RBM27, PHGDH, PFKM, NIPSNAP1, TNRC18, AMD1, NAA15, CSNK2B, MSI2, AASDHPPT, WDR75, LIG3, MAPK14, UTP6, TFDP1, TMA7, CSNK1A1, CENPF
Column: 44318_2025_447_MOESM9_ESM.xlsx-RIME_mascot_scores-PR640_SUM159PT

Genes (181): SYNE2, MAOB, THOC1, ATP10B, AP2A2, TRAF3IP3, ZFP42, TPT1, ALDH7A1, WDR3, MGST1, UFM1, EIF4A2, UBAP2, ZC3H11A, KDM1A, ACOT9, CSNK2B, ZC3HAV1, CPT1A, FYTTD1, EIF4G2, VCL, PXN, DHX16, HMGN1, CPSF2, UBC, POLB, EIF3H, ANO6, HMCES, PRPF4, MBD2, SART3, NUP188, CTBP1, PDS5A, KAZN, RUNX1, BCAP31, NUP160, PAFAH1B1, TRAM1, FADS2, KMT2C, GTF3C4, TPR, RSRC2, ACAD9, IMPA2, ATAD2, CDC73, C3, ESYT1, HMGN3, RAD21, STIP1, IRF2BP2, TPM3, GNPAT, ME2, PPIH, EIF2B4, ABCE1, TM9SF3, PPFIBP1, CORO7, TMEM109, ASPH, TCF25, ABLIM1, EXOSC3, TRIM25, ZC3H15, FAM162A, DRG1, NRDE2, AKAP17A, CAPG, EHD1, CCT4, NELFA, RBMX2, NFIA, AP1S1, LRRC40, WDHD1, CEBPA, MAFB, LIG3, SMARCD2, AGTPBP1, UBP1, CDK1, TMA7, COL18A1, OAS3, MAZ, RAPGEF2, RAB5C, MBD6, PRKCA, TFCP2, NAP1L4, RFC4, DNAJC8, NUP214, SENP3, SMARCB1, NDUFS1, H2AC7, DDB1, PPIG, ESYT2, TUBB2B, NCBP3, PUM2, CHD8, RPL36A, TNS1, ACP1, NUP93, GTPBP4, HAT1, MKI67, RANGAP1, SCFD1, TLN1, SMARCA2, AKR1C3, SEPTIN8, SNRPB2, CENPF, MTREX, COL17A1, GSK3B, CDH1, TBL2, BRD3, SHROOM3, AFG3L2, NUP155, MFAP1, UBAC2, H1-4, TMEM214, TNPO3, DNAJB1, PCMT1, EIF3C, PTPN2, DERL2, SMARCAD1, GET3, HK2, RSRC1, CSNK1A1, AHCYL1, ACAA1, CREB5, EHBP1L1, MPZ, ZNF219, SERF2, AAAS, H2AC20, CHD3, STAG2, RPA3, CSTF3, LATS2, PRMT5, EIF1AY, WAC, CAV1, TRMT1L, SMC4, SEC11A, RAB35, SEC63
Column: 44318_2025_447_MOESM9_ESM.xlsx-RIME_mascot_scores-PR640_STG139

Genes (236): SREK1IP1, RELN, HDAC1, PHF6, PUM2, S100A13, DNMT1, SLC7A5, TSPYL1, VDAC1, NOP16, CTSA, ACAT2, CD2BP2, TMED9, PPP1R9B, GEMIN5, C5, SUGP1, PSD, PPP3CA, MKI67, RNF40, FBL, PTPRN2, VAPB, WARS1, TANC2, FTH1, TAF6, DYNC1H1, FAM168A, CERKL, UTP18, ARK2N, LSR, CCNK, ALDH7A1, PEBP1, MIDEAS, MUC16, KNTC1, CDH1, MAGOH, ANHX, WRNIP1, G3BP2, ADGRD1, MRTO4, PRDX5, TERF2IP, GTF2E2, UBC, SEC63, GSE1, BANP, SARNP, GATAD2A, GNB1, LARP4, THUMPD1, KLF16, MBOAT7, MEPCE, RAB10, SECISBP2, JMJD1C, PFDN1, PPFIA1, TNRC18, SYNPO2, VASP, TBK1, DHX37, ATAD2, AFDN, TMA7, HDLBP, CNOT9, WIPF2, TRPS1, SQSTM1, PPIL1, VTN, CDC20, SRCIN1, RANBP10, ESCO2, DCTN1, PLRG1, BRD2, API5, BLVRB, TCEAL6, CCDC9, NXF1, PARD3B, ARFGAP2, CEP85, CAMK2D, SPR, EEIG2, PIKFYVE, N4BP3, SSR3, TJAP1, CUL1, ATP6V1G1, ARF5, UBTF, SUPT5H, MCM2, DROSHA, CPD, TET2, SMC1A, MCRIP1, VAPA, RPL36AL, GTF3C3, ITCH, RPA1, SAP18, CHD8, MAT2A, ZC3H11A, SRGAP1, LDAF1, CCNT2, MAGED1, IRF2BP1, SS18L1, GPHN, ZMYND8, ATAD3A, RAB35, DDX41, ZNF593, ACIN1, PNN, AIP, DIP2B, CSNK2A1, ESRP1, CALD1, SETD1A, LACTB, SBDS, ACTR1B, CCAR2, DBN1, RBM5, PSMD6, NKAP, RAC1, LYN, MYOZ1, NAPA, ANKRD12, DDX18, CLPB, WDHD1, HSPD1, MRPL16, CGGBP1, POLR1C, BPTF, ACTN1, OLA1, ALYREF, BCAP31, NELFA, RPL37, FAM76B, RNF20, NUP155, WBP4, NOB1, CHTOP, TOX, FOXJ3, SRGAP2, HDGF, SON, EDC3, PSMC1, FBRS, NOMO1, AMOTL2, NSUN2, DDX39B, PREB, WNK2, RALYL, PFDN6, ACTBL2, ATXN7, MOV10, BUD31, YAF2, CDK12, RABEP2, CBX1, STAT3, H2AC21, BZW1, RBM22, LXN, NUP93, USP9X, UBE2M, THBS1, DHX16, SLC25A3, RAD23B, SAP30BP, COPS3, NCR3, KIF5B, RBM12, PRKRA, RBM3, ARF3, POLDIP3, MACO1, ING3, ZC3H14, CHST10, ASPSCR1, TCF25, CSTF3, MSH6, TOP2A, FRMPD1, SNRPB2, PTGES3
Column: 44318_2025_447_MOESM9_ESM.xlsx-RIME_mascot_scores-PR670_MCF7

Genes (260): PRRC2A, NOL7, BROX, RTTN, PSMC1, ANP32E, TXNRD1, SHFL, TBK1, PTBP3, SMARCD3, RBMS1, TNFSF9, LDLRAP1, ESYT2, TREX1, PUM2, RRP8, TXNIP, LBR, H2AC1, TMEM209, DNAH9, C3, TRAFD1, ABT1, PRMT3, SUMO2, CAMSAP2, GPC4, PKP4, COTL1, ATP5MF, MISP, SDCBP, MACF1, LSM5, MRPL40, PMM2, UNC93B1, C4A, DNAH3, RBM47, TXLNA, CBFB, GPA33, DLD, CWC25, HGS, RNF20, YTHDF3, SCFD1, SRRM1, CIP2A, ABI1, ZNF547, EIF3K, MCM4, KRT13, LRRC8C, TWF2, SEC24A, YTHDF2, EIF3J, OTULINL, ACTBL2, CWC27, ACSL3, FAM13B, CTBP1, ZCCHC17, ADNP, CDKAL1, ZNRD2, S100A6, FLOT2, COPS5, CBX1, LRRC14, TSN, NEK9, PSMC3, NSA2, ZC3H6, OCIAD1, SKIC2, FAM120C, MYO6, DNAJC2, FOXJ3, FRY, CFAP298, MINK1, RPTOR, OGFR, DCUN1D5, AGTRAP, KHDC4, CCAR1, PFDN2, RFX2, NAA11, MRPS25, MARK2, NACA2, MBD3, PTPN14, NCOR2, RYR2, DCTN2, NUP93, SPATS2L, FAM50B, STAT6, MNAT1, AHNAK2, TAB1, CACTIN, OXSR1, BABAM2, SPTA1, ALDH7A1, STX4, CDK18, PACSIN3, CENPB, TRIR, CS, MRPL13, COPE, NUDCD2, ME2, LRBA, STRIP1, NEBL, LMF2, NDUFA9, ZC3H11A, NAA25, IARS2, XPC, PCNA, DUSP23, CELA3A, PNPLA6, SIPA1L3, DNTTIP2, TRIM14, UBE2M, SCAF8, TFCP2, ANO6, MRPS11, SMARCAD1, ZFP42, DERL2, GFPT1, CDH1, ERVFRD-1, SKIC8, CPSF2, RFC4, ADK, ANKFY1, DNAJC7, MRPS31, YTHDC1, AP1M1, MCM10, GIT1, DECR2, ACAT1, DCTN1, SRSF8, RAB14, PICALM, H2AC12, UTP14A, CNOT3, ZNF622, TOP2A, ECHDC1, PNN, MRPS18A, MAML1, C19orf53, DYNC1LI2, GPHRA, SGPL1, AP2A2, CIRSR, C21orf140, LIMK2, MAP2, HNRNPLL, NUP35, ZC3HC1, ZC3H7A, PDAP1, SREK1, CEP170, INTS6, CNDP2, PHF8, SCAF11, WARS1, NAPA, ZNF316, ENY2, EXOSC3, RIOX1, BAHD1, NEMF, AP3M1, CBX8, SRPK1, SERPINH1, ABCF2, CUL2, SOWAHC, RNF31, EHD4, ABHD14B, SUGP2, AHCTF1, ARHGDIA, PPP1CC, HBS1L, NOTCH2NLA, CHD8, KRABD2, UBP1, NKRF, DYNLRB2, USP38, POLB, IL18, BCL11A, BBX, NKTR, CAAP1, AGPS, PARP14, ESYT1, ACSL5, POLR3A, SENP3, PPIB, ERCC2, RAE1, DPYS, EMG1, MDH2, IFIT1, SMC2, SPRY1, MTPN, ACACA, TRIM26, PSMA6
Column: 44318_2025_447_MOESM9_ESM.xlsx-RIME_mascot_scores-PR640_MCF10A

Genes (1464): SMARCA4, TFG, IGBP1, MCM10, PCMT1, CCDC124, LRRFIP1, C19orf53, LAS1L, RPL17, BCAP31, DNAH3, CAMK2A, ITGA2, YTHDF2, SBNO1, EXOSC6, TRAM2, IPO5, PACSIN2, INTS6, DDX39B, SH3TC1, XPOT, GTF3C4, SENP3, DMXL1, UBXN1, ENO2, PTPN14, SMCR8, RASA3, PPID, PFDN6, TP53, PPP1R13L, SUMO2, CIP2A, PPP1CC, LRRFIP2, ELP5, RNF113A, TRIM26, PPFIBP1, PXN, XPC, FRMD6, CEP55, SMCHD1, ESYT2, UPF3B, STX4, MARF1, NUSAP1, GPC4, NAV1, TUBGCP3, PSME3IP1, CHST6, BAIAP2, DHX35, ACOT9, FAM120C, BRD2, ARF5, TECR, PKP4, MAP3K11, LATS2, MAP1B, TP53BP2, OPHN1, FYTTD1, BOLA2, PMPCA, AMOTL2, POLR2C, TIMM50, SIPA1, USP5, RAB21, BANP, EIF3M, SRGAP1, AFAP1L2, KRT13, LENG1, GNL1, NASP, LEO1, DCUN1D5, RSRC1, GPA33, ACTR3C, WRNIP1, FAM13B, PPWD1, HDAC2, NFIC, RDX, HBS1L, WWC1, JPT1, MEPCE, MRPL2, GPX1, PROSER2, CFDP1, DNM2, HYPK, UBA6, PFDN2, DEF6, AMPD3, CDK18, MRPS18A, IRF2BPL, ATXN7, PRP4K, RBBP6, SRSF5, ESYT1, ATXN10, PWP2, LDLRAP1, CUL4A, MED31, MXRA5, CHTOP, MRPL16, THBS1, SEC63, EIF3H, PABPN1, PTPN23, DDX56, FHL2, TASOR2, ZCRB1, PTPN12, TCF25, MOCS2, NUF2, SAP30BP, PLEKHG3, TPR, SARNP, COTL1, KIAA1671, CARHSP1, C9orf43, CAPN1, PKN2, BBX, AMD1, VEZF1, LMO7, DDX46, MAFB, PRKACA, ZHX1, EXOC7, ZC3H6, FREM2, C1QBP, ANAPC7, MRPL40, BASP1, ZNF444, PRPF4, TNRC18, TMED9, MYO1G, PAK1IP1, TNIP1, MKI67, SBDS, SC5D, CIAO2B, AKR7L, RCL1, C4A, COL17A1, NIPBL, SREK1IP1, DRG1, SURF4, MTUS2, CNN2, RALYL, MYO6, PSIP1, CENPF, ALYREF, ADK, RAB32, H3C1, ERCC3, DNA2, H3-5, TNPO3, LXN, EXOC5, SCML2, RAPH1, ARF4, NHERF1, ITCH, PRMT3, UBR5, PSMD1, AHCYL1, NCR3, PARD3B, DNMBP, LUC7L, H3C6, GTF2E2, RIMS1, MGST1, SRF, EHD1, USP9X, NOP16, SEC11A, GCFC2, PARVA, ECH1, STAM, ERH, HRG, RAB13, WDR6, PSMD2, CELA3A, NDUFA9, STX5, STRIP1, MRPS25, BRCA1, DNAJC2, ZNF622, AK1, MRPL22, SYNE2, RELN, AUTS2, FTSJ3, KRABD2, ZC3H11A, TMSB10, TOX, ROCK2, RHOC, CSNK1A1, SMARCE1, TMED10, WDR70, SNTB2, NIP7, WNK2, RAB8A, MACF1, ATG4A, NKAPL, CRYBG1, NBN, PALS1, BOLA2B, PDZD2, FTSJ1, MINK1, ATP1A1, RSRC2, CUL1, DYNC1LI2, MBD2, PPIH, IMPA2, TMPRSS11A, SRGAP2, AP3D1, NCBP3, TAF4, PSMD4, TM9SF3, GJA10, TREX1, TXNDC9, CPSF3, CAPG, STIP1, METAP2, TERF2IP, ACIN1, ASPH, SOWAHC, ADGRV1, GEMIN4, CRK, EHD4, GPATCH8, CACHD1, SPTA1, MBD3, BCAS2, PPFIA1, SMG8, GTF2IRD1, ZPR1, MFAP1, MTPN, THOC2, PRKAG1, BCLAF1, DMAP1, UACA, SMG1, DYNLT1, DAPK3, MAPK1, FBLIM1, PPIL3, CSNK2A1, SMPD4, PDHA1, VAPA, P4HB, FASTKD3, PAX7, DDX3X, SLTM, SNX18, EHMT1, TJAP1, LRRC8C, AKAP17A, LRBA, TBC1D5, DECR2, PSMC1, ATP6V1A, KIRREL1, TCOF1, PAFAH1B1, GAK, BPTF, MRPS11, TMCC1, SKIC2, LDAF1, KRT73, SAR1A, TUBB4A, USP24, SMARCC1, DEK, DYNLRB2, GLE1, NUP107, NCBP2, OGA, XPO5, DTD1, MAPK14, CAND1, YARS1, ATL3, MBNL3, PLA2R1, CHMP5, PDS5B, DROSHA, GTF2I, MSH2, NIT1, ANKFY1, FCHSD1, KCTD5, COMMD9, VPS39, GRSF1, IFIT1, BABAM2, CALB2, ATN1, MTMR6, AAR2, AGTRAP, ABCE1, CDKN2AIP, EIF4B, NACA2, RBMXL1, ENAM, PPP1R13B, PPP3CA, ADGRD1, NCAPD2, LRRC8E, BCCIP, NEB, NCBP1, SYNPO2, SELENOK, DCTN4, JPH1, DDX47, PDCD10, MSI2, CHD8, PPP2R5E, SNX3, EPB41L2, KRT75, CDC42EP1, SAP18, FXR1, TRIM47, SPIN3, FAM76B, ING3, SRPRA, MSH6, TRIM14, JAKMIP2, TRIM32, ENY2, TLK1, PLCD1, FKBP15, TAGLN3, COMMD4, WBP2, THEMIS, COL18A1, GPHRA, IFT38, PSMD6, AP1M1, SH2D2A, PRMT1, SARS2, SHFL, RBMS1, DNAJA1, TJP2, NOB1, NKRF, RBM5, SF3B6, CBX1, MUC2, ARFGAP2, THOC6, RPA3, VTN, IGLL5, ZC3H14, EXOC4, CALU, PMPCB, ANKAR, TRPC7, LONP1, EPPK1, CS, AKAP12, SRSF8, STK25, COPG1, TBX2, C8orf33, HMGN3, U2AF1, BSCL2, MED12L, ATP6V1E1, RASAL2, HIF1A, SRCIN1, DYRK1A, IRS1, MED8, POLR1B, GTPBP1, CEP170, TUBA1A, CTSA, NPAT, CHORDC1, AFDN, CDC73, GOLGA5, COPS5, RANBP10, CNOT3, SH3KBP1, ZC3H15, ZFHX4, NFKB2, ZC3HC1, MYOZ1, PUM2, RBM25, OTUD7B, C3, SUPT16H, MAGED1, AP2A2, PSMC4, SLC7A5, TNFSF9, CIRSR, RFX2, DIAPH1, BCL11A, MRGBP, PRKCI, PYGO2, CBFB, IQGAP3, MPHOSPH8, RAD21, RPTOR, UHRF1, PHGDH, EPN1, RBM33, BRD3, OR51B6, OGFR, FBRS, H3C2, LRRC8B, PCM1, WDR75, PDLIM5, SUGP2, DENR, RPA1, MCM2, SETD1A, SKA3, YES1, FTH1, ZFP42, RYR2, TMEM33, SLC25A3, STAT6, RTTN, RAB5B, TRAM1, GNA14, IRF2BP2, COPS3, H3C8, MAOA, NDRG3, SHROOM3, TRIP11, FKBP3, NHERF2, CCNT2, UBE2C, SWAP70, PLIN4, ALDH16A1, NAP1L4, APBB1IP, CIMAP2, ZSCAN32, TFRC, SEC24D, EIF5, PELP1, TRIP10, MTOR, DNMT1, CDC27, HDLBP, SNRPF, TMOD2, ALKBH5, MED15, SMARCA5, SEC24A, EIF3J, ROCK1, CLASP2, ILF2, LMF2, TPM3, TTC3, SPECC1L, CENPB, SNAP23, CAPSL, SCRIB, THOC1, OCIAD1, GNL2, IARS2, PSMA3, DHX29, G3BP2, H2AC8, BRIX1, MRPL13, LCP1, COL7A1, RUNX1, S100A10, RBM27, NSUN2, SCOC, PRRC2A, RIOX2, PIN1, ERC1, ACACA, SMC4, HSPH1, NSA2, EMC8, TRMT61A, NKAP, PCSK2, THTPA, OGDH, KRT5, RAB1B, TXNRD1, FRY, RHOG, DERL2, CAPNS1, KCTD18, SPR, YTHDF3, NUP155, NDUFS1, AASS, HSD17B10, TRPS1, TCP1, SIPA1L3, PFKM, LCTL, EDC3, TAGLN, ABCB1, C19orf47, ARHGAP12, VBP1, BAHD1, ARHGEF6, ABHD14B, PPP6C, AGPS, CDC42BPA, CWC27, ADD3, TOLLIP, DCTN2, GSK3A, RPL37, MDH2, FMNL1, ITGA6, GSPT2, MLF1, H2AC1, PPP4R3C, FOSL1, MTPAP, SMC1A, STMN1, CYP2R1, NUP93, DUSP3, NDUFS2, CHLSN, PRMT5, SRP9, SPC24, PINX1, SNRNP200, NCAPH, THOC7, DNPEP, DNAJC8, POLR1C, RSL1D1, MAGT1, LARP4, VRK1, ZMYND8, MTREX, CWC22, SNRPE, CPSF2, CGGBP1, DLG1, KRT84, EHD2, POLR3A, POLB, OXSR1, ABCA13, CPNE8, CTBP1, IFRD1, GEMIN8, PPIL1, YAP1, TBCE, ELP4, EIF2AK2, CCAR2, CHCHD3, TRIR, RBMX2, PDS5A, KLHL25, CUL2, CHAMP1, ABT1, EZR, FAM32A, GTF2B, GSTO1, SPATS2L, CSNK1D, RCSD1, COL5A3, ALG9, PHB1, SMG9, PTBP3, GUCY1B1, HMGB3, PLRG1, PLIN3, AP1S2, GLUD1, RPL36A, OSGEP, TXLNA, C21orf140, CAVIN1, BMI1, UBE2M, MRPS31, ECHDC1, SF3B5, USP15, H2AC12, PKHD1L1, DKC1, RPL23, NGEF, EEF1E1, HSPBP1, ANXA4, SCFD1, UTP18, DST, STXBP3, CPT1A, HSPA4, PKN1, YTHDC1, RPL35A, RAB35, MRPL43, TMEM209, H1-4, SMARCD3, RNF111, HSPD1, GTF2F1, POLR2L, HEXIM1, ZC2HC1A, RAB3GAP2, MYL6B, ACSL3, H3C12, ACTR1B, ESRRB, SSRP1, RNF2, MRPL46, RFC4, EIF3C, MIX23, CCNB1, C9orf78, ESCO2, ANKRD12, MAZ, TRMT1L, PRKCA, WDHD1, CNOT6, H3C3, MVB12A, ATP10B, RAB10, DLGAP5, FAM50B, TAF6, FUT8, VCPIP1, PRKCD, DHX16, ORC5, PRPS2, TFCP2, ZFAND1, TOP2A, TWF2, RNASEH2C, PSMA7, TOR4A, BCL10, SNX33, PRH2, PRDX3, NUP35, CORO7, RABEP2, CAPZA2, ADD1, CORO2A, BLVRB, PES1, SUMO3, KIAA1549L, CAMSAP2, TRIM25, ELMO2, MRPL54, CEP85, SH3GL1, LYAR, STOM, INSRR, SRP14, SEPTIN11, SNRPB2, CSTF3, PPP1R9B, WASHC2A, EPYC, RPL22L1, SBF1, FN3KRP, ZC3HAV1, TRIOBP, GATAD2A, PSMD3, MACO1, DCTN1, NRDE2, ACAD9, KHDRBS3, RALA, ZNF547, API5, BRD4, MMGT1, CCNK, NOMO1, NAA11, CCDC9, TAS1R2, ADNP, PRH1, DIP2B, EXOSC1, MNAT1, CDH4, SNRNP70, ANKS1A, SNRPD3, NUP160, PPP4R3A, TSPYL1, ME2, SPTBN1, CDKAL1, NSD2, SLC25A24, MCM4, CAMSAP1, HYCC1, CNOT9, PDAP1, LYN, CFL2, MAP3K7, TFR2, MAP4K4, LRRC8A, TINAGL1, STAG2, UTP6, ERVFRD-1, RPL26, IL3RA, TACC3, AKR1C3, ARAP1, SUGP1, SRRM1, FLII, USP48, NUP62, MYBPH, RGPD8, ESRP1, UBAC2, SVIL, TRIM5, NACA, GET3, PPIB, COPE, RERE, AKR1B1, UFM1, H2AC20, PSMA1, ACTN1, ESAM, CCAR1, TRAF3IP3, PTPN11, ZCCHC17, DYNC1H1, KHDC4, DHX30, GSPT1, MAU2, KIF3A, DOHH, RAD23B, GMFG, TOR1AIP1, RIC8A, LIMK2, EGFR, CASP4, NUDCD2, PSMD13, H3C10, NIBAN2, NCOR2, RAP1B, FRS2, FLOT2, RPF2, YWHAH, N4BP3, TUBB2B, HNRNPLL, TPT1, SST, NBEAL2, H3C7, DPY30, COLGALT1, MYH10, ZNF593, SLC4A1AP, DHX37, BSG, TMOD3, ARF3, SRSF4, UTRN, SORBS3, AP1B1, SERF2, SCAF11, THRAP3, SMARCA2, DNAJC7, LMAN1, AMOTL1, CEBPB, LCN6, YWHAG, GNB1, SUCLG1, SMAP1, C5, DGCR6, NOC4L, USP3, CAAP1, PRKRA, UAP1L1, MOV10, RAD50, CYB5R3, PARN, DDX27, DNAAF5, RNF20, TRA2B, CTCF, RPRD1B, PCSK1, SMC2, SREK1, KRT19, SRSF10, ATAD2, NOLC1, GTF2E1, ZNF469, CDA, IRF2BP1, PACS2, CCT4, HMGB1, RAB5C, MARK3, HLA-B, FHL3, CPNE2, PHC2, GTF2H3, RTRAF, PCDHGA7, GLRX3, DNAJB1, RBM26, BICD2, ANP32E, DNTTIP2, FEN1, SLC27A4, BPIFA3, ARHGEF18, PHLDB2, FABP5, AFF4, WASF2, NUP214, RTCB, CEBPA, MAP7D1, SEPTIN8, WBP4, USP38, AP1S1, RBBP4, SMARCD2, HK2, E2F7, SPRY1, PNN, SCYL3, MESD, FOXJ3, ETS1, SRSF11, STOML2, MRPL3, MPZ, CACTIN, GFPT1, MIDEAS, MARCHF7, CHD3, MIER2, CDC42BPB, PNPLA6, TXNIP, LBR, MLKL, CMTR1, DCTN3, PIK3R4, DSG2, OR52N2, SERPINH1, ABCF2, RIMOC1, NDUFAF2, ACSL5, VCL, GSE1, CTNNBL1, PTCD3, SNU13, ZNF316, ACAA2, ARID3B, LSR, CPD, TANC2, AASDHPPT, CLNS1A, MRPL37, SON, DERPC, ATP5MF, PSD, EMG1, NEBL, DBN1, DDB1, ANO6, NBEAL1, PTPRN2, TRIM33, ACP1, RAMAC, FADS2, CARD6, RPS6KA4, MAOB, PSMD11, RFC5, P4HA1, EEA1, ABCC5, UBTF, PNMA1, MYO1D, SRP54, TMA7, PCNA, TBL2, KRT3, MUC5AC, RPL35, VPS25, SPATA2, TARS1, SQSTM1, ITGB1, SSR3, RPL36AL, POM121C, UBE2N, CLINT1, MYO1E, BUD31, SCRN1, MAGOH, EP300, EXOSC3, VPS37B, MBD6, CCDC57, UBE2E2, PLOD3, GNAL, RIC1, MAP4K5, RAB14, DOCK10, HDGF, TNS1, HARS1, CCDC22, EFL1, RIOX1, CNDP2, CDK2, LLPH, LIMCH1, EMC1, LACTB, DFFA, CENPV, CAV1, KNL1, RACGAP1, EIF3K, CD2BP2, NUP188, MYH7, MUC16, MAT2A, TCEAL6, PDLIM2, MORF4L1, JAK1, EPG5, PSMA6, SLC25A5, INPPL1, MON2, CSNK1E, NEK9, MEAK7, GAN, EIF2B4, NEDD4, ZNF148, TBCA, TET2, LSM12, ACAA1, H2AC7, RAB11FIP5, CERKL, DNTTIP1, FLG2, AP2S1, UTP14A, VAPB, UBE2V2, TMEM109, CPSF6, NAP1L1, HDAC1, ADSL, RPS27L, KMT2C, APOC3, NIPSNAP1, RBM3, ARK2N, ACAT1, DNAJC17, CDH5, ACTBL2, FRMPD1, NES, PHF8, ARPC5, RFC3, DDX41, PIKFYVE, RGS10, LZTS3, EIF4E, CWC25, SOAT1, ERCC2, CDK17, A2M, JUNB, TNIK, GTF2H1, SAFB2, ACAT2, MRPL23, FAM168A, TLN1, ASTE1, ANHX, PLCG1, WNK1, SDCBP, DNAJC11, MAML1, GTF3C3, RAB5A, MCMBP, FBL, SPART, ASCC2, SLC1A5, ABI1, LSM5, TUBG1, CSNK2B, CARS1, TRAFD1, LRRC40, JMJD1C, RBM47, KIAA1217, SS18L1, RAB3GAP1, EEIG2, CBX8, NNMT, WIPF2, KLF16, UBA2, GATAD2B, NUP85, SF3A2, RBM22, THUMPD1, ZC3H7A, MTCL2, EEF1AKMT4, H3C4, POLDIP3, DDX18, STAT3, OLA1, PICALM, FAM50A, YAF2, MRTO4, AFG3L2, UBAP2, NOTCH2NLA, NEMF, CDCA2, KPNA4, RAE1, PRCC, CLIP1, CDK12, SECISBP2, FAM162A, UNC93B1, PLOD1, SRP72, KIF3B, DUSP23, ABLIM1, SLC33A1, TRAF2, SYNJ2, PRKAA1, CUL3, SART3, CCDC47, STK11IP, CLK3, STK10, SMARCB1, ATP6V1B2, SGPL1, ZNF219, PCLAF, ECE2, PKP3, PSMC3, TSN, NELFA, RAC1, CORO2B, SP100, UBC, GFPT2, NXF1, NKTR, EIF1AY, AGFG1, TTLL12, MAP2, CORO1C, SMAD3, GTPBP4, PEBP1, H3C11, HGS, AHCTF1, RRM1, MYOF, POLD3, CD86, CLTB, DNAH9, REPIN1, SNRPN, ARHGDIA, VASP, GEMIN5, WAC, TYMS, SLAIN2, RAPGEF2, KAZN, GEMIN7, RRP8, DDX50, DRP2, VDAC1, DPM1, SF1, MLST8, EIF4G2, ALDH7A1, CFAP20, PPP2R3A, LUC7L3, OTULINL, SYNE1, UBP1, WARS1, UPP1, MID2, CBL, COL5A1, ARFGAP3, RRAS2, SUB1, PPP1R18, PTGES3, AHNAK2, MALSU1, DNAH10, CDK1, EEF1AKMT4-ECE2, CREB5, TUBB8, CLPB, CT55, EHBP1L1, NAA15, REXO4, ATP6V1G1, IPO7, ATAD3A, AAAS, ARHGDIB, MRPS12, CANX, H2AC4, STK26, SKIC8, HSPB1, AGTPBP1, SPECC1, SFN, ASPSCR1, CIDEB, ZRANB2, PREB, TLE2, HCFC1, CCDC88B, GSK3B, CTTNBP2NL, CALD1, CHST10, LRRC47, TPM4, DPYS, NTPCR, SUPT5H, IL18, TOMM40, CRIP2, H2AC21, ACTL6A, PPIG, S100A13, DNAJA3, GNPAT, PSME2, PCID2, THOC5, SLC25A6, ERCC4, RASAL3, EIF3A
Column: 44318_2025_447_MOESM10_ESM.xlsx-Summary_Table-Unnamed_0

Paper: PMC12170886 (part 1 of 2)
